Source: Rummagene, which extracts columns of genes from supplementary tables. Genes are given as human symbols even where the study used another organism, and not in the table's order.

Genes (18): SKIC2, GABRD, SMARCC2, ARHGAP31, NOTCH2, NCF1, HIRA, ZEB2, BRAF, GATA4, AXL, CACNA1C, BAZ1B, WT1, RREB1, NR2F2, NOTCH1, FLT4
Column: 41597_2024_Article_4070.nxml-Table_5-HGNC_ID; 41597_2024_Article_4070.nxml-Table_5-Gene_symbol

Genes (20): PTEN, SUFU, FGFR1, PTPN11, NF2, SDHA, IDH1, TSC1, TUBB, SMARCB1, NF1, KRAS, VHL, PIK3CA, TGFBR2, RERE, TP53, DICER1, INSR, SLX4
Column: 41597_2024_Article_4070.nxml-Table_6-Gene_Symbol

Paper: PMC11655564
